Paper: PMC5410649
Source: Rummagene, which extracts columns of genes from supplementary tables. Genes are given as human symbols even where the study used another organism, and not in the table's order.

Column: fpsyt-08-00069.nxml--Gene
Caption: with known genetic abnormalities both in ASD and SSD phenotypes, as detailed in Table **1**  Candidate genes validated in autism spectrum disorders (ASD) and schizophrenia spectrum disorders (SSD)RELNDISC1FOXP2BDNFMECP2UBE3ANLGN3NLG4NRXN1SHANK3CNTAP2CNTAP4GRIN2BNTGN1GABRB3GABRA5GADCACNA1CSLC25A12OXTR/OXTZNF804A
Genes (16): BDNF, CACNA1C, DISC1, FOXP2, GABRA5, GABRB3, GAD1, GRIN2B, MECP2, NLGN3, NRXN1, RELN, SHANK3, SLC25A12, UBE3A, ZNF804A
